Paper: PMC5930279
Source: Rummagene, which extracts columns of genes from supplementary tables. Genes are given as human symbols even where the study used another organism, and not in the table's order.

Column: ajas-31-5-686.nxml--Gene; ajas-31-5-686.nxml--Item
Caption: to lipogenesis and lipolysis, as well as transcriptional factors in liver, are shown in **Table 8**  Effects of intrauterine growth type and choline supplementation on the expression of the lipid metabolism related genes in the pigsNCACCαFASATGLHSLCPT1ABHMTPEMTSREBP-1cPPARα
Genes (6): LIPE, BHMT, PEMT, FAS, PNPLA2, CPT1A
